Paper: PMC11365554
Gene lists read by software from the paper's tables and supplementary files (Rummagene). Names were converted to human gene symbols, whatever the organism studied; row order is not kept.

Column: pwae018_suppl_supplementary_material.pdf-1-Unnamed_0
Genes (10): FOXD4L4, ITPRIPL2, ANKRD2, FAT4, MINAR1, MAN2C1, LOC102724197, CCND2, CCDC188, GOLGA6L9

Column: pwae018_suppl_supplementary_material.pdf-41-Unnamed_0
Genes (19): CASC3, CHTOP, CPEB4, CCDC188, CTC1, BCLAF1, CAPZA1, CPSF4, BUD31, COIL, CATSPER1, DDX23, AGO2, DECR1, DBT, ABCF1, CSNK2A1, AP2S1, CCAR1

Column: pwae018_suppl_supplementary_material.pdf-42-DHX36
Genes (23): ELAVL2, HNRNPK, EIF3K, GAPDH, DKC1, FKBP6, HMGCLL1, DTYMK, GLYR1, HNRNPR, DLAT, GEMIN2, GSTO2, STX11, GAR1, DNAJB11, FYTTD1, H2BC1, FBL, HNRNPH3, DPYSL3, TSLIG3A, GTPBP1

Column: pwae018_suppl_supplementary_material.pdf-43-HPX
Genes (23): IFT140, NCBP2, IQCN, JCHAIN, DRC9, LACTB, IFT122, LIG3, LARP4, NUCLEOLIN, MEIOC, HTRA2, LASP1, MAGOHB, KIF27, MLF1, LSM14B, NCOA5, MVP, IGF2BP3, HRG, KLHL36, MTDH

Column: pwae018_suppl_supplementary_material.pdf-44-NOP56
Genes (25): PGAM5, PSMA6, PPIL1, PUM1, PRM2, PRPF40A, PWWP3A, PPP2R2A, PPP1CC, PDZD8, PNN, RAB1A, QSOX2, PZP, PGM5, PDHA1, NUDT16L1, NUFIP2, PAFAH1B1, PSIP1, PRPF3, PDHX, PRPS1L1, PMFBP1, PSMG1

Column: pwae018_suppl_supplementary_material.pdf-45-RALY
Genes (24): RPS15A, RPL28, RNF151, RPLP1, RPL12, RBX1, RPL6, RPL37A, RPL18, RPS13, RBMXL1, RPL13A, RPL23A, RPL34, RPL32, RBM46, RPL21, RDH11, RPL8, RPL18A, RPL7A, RPL27, RPLP2, RPS23

Column: pwae018_suppl_supplementary_material.pdf-46-RPS26
Genes (25): SLTM, SRSF6, SERPING1, SSX2IP, RPS4X, SON, RPS6, STAU1, TDRD3, SPATS2, SNRPA, SUGP2, SNRPA1, TEKT1, RPS8, SAMD4B, SUN5, SNRPD3, TARBP2, SRSF5, SRSF9, STRBP, SNRPD2, STK39, SPAG4

Column: pwae018_suppl_supplementary_material.pdf-47-TEX13D
Genes (20): TEX30, WDR5, WRAP53, TRIM14, TRA2B, THOC6, TMEM191C, USP10, TOP2A, TEX35, TNRC6A, ZNFX1, ZNF326, TMCO5A, TOP3B, WDR33, VTN, USP40, UPF2, THOC2
